Paper: PMC6042370
Source: Rummagene, which extracts columns of genes from supplementary tables. Genes are given as human symbols even where the study used another organism, and not in the table's order.

Column: 13046_2018_809_MOESM1_ESM.xlsx-Supplementary_Table_1-Unnamed_1
Caption: interacting clones were obtained and 4 clones were corresponding to ATF2 fragments (Additional file **1**)  Table S1. SPOP mutation status, ATF2 IHC scores in 90 cases of prostate cancer specimens and the associated clinical information. Table S2. Positive hits of the yeast two-hybrid screening. (XLSX 2194 kb)
Genes (15): BRD2, TOPORS, GATAD2A, CAPRIN1, SRRM1, CREB5, UBE2I, INF2, ATF2, CHD3, AEN, PIAS3, NCOA3, GLI3, ZMYND8
